Paper: PMC8067526
Gene lists read by software from the paper's tables and supplementary files (Rummagene). Names were converted to human gene symbols, whatever the organism studied; row order is not kept.

Column: ijms-22-03806.nxml--Proteins
Caption: Incubation time and dilution varied depending on the primary antibody used, as described in **Table 2**  Experimental conditions for immunohistochemistry (IHC) and Western blot (WB)IHCCatalaseGAPDHGLUT-1HIF-1αHNENOX2NOX4PRDX1SIRT1SOD1T4VEGF-Aβ-actin
Genes (9): CD4, CYBB, ELANE, GAPDH, NOX4, PRDX1, SIRT1, SLC2A1, SOD1
